Paper: PMC6580318
Source: Rummagene, which extracts columns of genes from supplementary tables. Genes are given as human symbols even where the study used another organism, and not in the table's order.

Column: WJGO-11-470.nxml--Unnamed_0; WJGO-11-470.nxml--Analyzed_protein
Caption: There were a total of **3**  The fall increased in wound fluid per corresponding mean plasma levelsANG-2VEGFMMP-2PLGFMMP-3OPNMCP-1CHI3L1
Genes (7): CCL2, CHI3L1, MMP2, MMP3, PGF, SPP1, VEGFA
